Source: Rummagene, which extracts columns of genes from supplementary tables. Genes are given as human symbols even where the study used another organism, and not in the table's order.

Genes (10): TLR1, TLR10, TLR2, TLR3, TLR4, TLR5, TLR6, TLR7, TLR8, TLR9
Column: pone.0304997.s003.xlsx-H6-TLRs-H6

Paper: PMC11226090
